Paper: PMC6932861
Source: Rummagene, which extracts columns of genes from supplementary tables. Genes are given as human symbols even where the study used another organism, and not in the table's order.

Column: v1.xml-Table_1-Gene_name
Genes (34): ABHD10, AK4, ALDH1L2, CRAT, DBT, DHX30, EARS2, ERAL1, FASTKD1, GOT2, GRPEL2, GRSF1, IDH2, IVD, KYAT3, LONP1, MGME1, MSRB2, MTHFD1L, NDUFS6, OGDHL, PARS2, PDSS2, POLDIP2, POLG, POLG2, POLRMT, RPUSD3, SHMT2, SSBP1, TFAM, TFB2M, TRMT10C, TWNK
